Paper: PMC12329398 (part 1 of 3)
Source: Rummagene, which extracts columns of genes from supplementary tables. Genes are given as human symbols even where the study used another organism, and not in the table's order.

Column: PMIC-25--s001.xlsx-Table_S1-Unnamed_1
Genes (375): KRT10 STOM HSPB1 TTN TOMM34 HINT1 SERPINA1 UBA1 NUF2 YBX2 PDIA6 AMBP UBA6 RPS6 EIF5A MYBPC3 ACTN4 CCNI2 TSN PHB2 H4C1 IDH3B CCDC6 ATP2A2 PDIA3 PFKL DNAJC13 PRSS1 LTF ITIH4 TPM1 TXNRD1 TUBB4B CCT5 SLC25A13 HSPA9 PDIA4 BCHE TRAPPC10 LCN2 LCAT SEL1L FSCN1 KRT18 FN1 ATP5F1B USP14 KRT14 VDAC1 UQCRC2 SMS SLC25A6 GATD3 CANX S100A8 APOH SOD2 CRYM RAN PYGL ACAA1 KRT16 SERPING1 ITGB1 GANAB HPR MYH7 ZP3 PITRM1 ACAT1 P4HB ABHD10 PCBP1 OGDH LGALS1 C1R LRG1 NIPSNAP3A PCNA AKR7A2 ARHGDIA AIFM1 TKT PPP2R1A MYDGF ADSL KNG1 RPN1 EEF1A1 ATP5PO GGH GPD1 TRAP1 LDHB C1RL KRT17 HSP90AB1 PTGDS ACTC1 IDH3G BPGM CKM EPHX1 OAT PLIN3 CGGBP1 NLRP5 MYH6 AKR1A1 RAB1A TCP1 CYCS TUBB8 ASTL TXNDC17 AHSG NDRG3 PEBP1 TUBA1C ORM2 TUFM GYG1 CDK5 KRT9 TBCD TF KHDC3L SERPINA6 OOSP4A ZP2 SLC25A3 ALDOA AGT TUBA1A OOEP TPM4 CKMT2 WDR1 VDAC3 HP HSP90B1 ALDH7A1 PPIB SOD1 APOC3 ACAT2 APOA1 ACTR3 GSTM3 IDH2 MDH2 SLC25A5 ARG2 KRT1 RBP4 CALM3 NLRP2 ASMTL ALPG A1BG BCAT2 GOT2 RPL18 YWHAZ CALR DDX6 PFN1 ATAD3A RAB2A HSP90AA1 AURKA CP EEF1G NDUFS1 UGP2 H2BC14 KRT5 H2AC20 TUBA4A IDH3A NPEPPS KDM1B PRDX6 TPI1 ALDH1A2 BSG TPM3 CSE1L MYL3 FH FABP5 GDI2 UCHL1 NLRP7 ALDOC EML5 PDHA1 CCT7 MFGE8 ETFA GFUS SERPINA7 PADI6 UHRF1 SHMT2 PCBP2 MERTK PDHB ARF1 TTR HSPE1 IGF2BP3 NLRP11 GSTP1 PRDX3 MYH1 HSPD1 LDHA ETFB HSPA5 BDH2 IMPA1 VCP HNRNPA2B1 HSPA1B PRDX2 AZGP1 RPS3 ACTG1 DSP KPNB1 SERPINC1 ATP5F1A TMED10 ZP1 ERP29 ACO2 ACADM RAB5C CRYZ TCL1B CTSD DNMT1 ST13 STIP1 CCT8 EZR LYZ LDHAL6A QDPR GRHPR GPX1 FLNB AK1 ECH1 GSN GNPDA1 C5 CKB RAB6A CCT4 CS TLE6 DDOST MVP YWHAE WDFY1 ATAD3B GPI PGD MPO MYH9 TCL1A RPS27A AHCY CCT3 IMMT MDH1 ORM1 NDUFS3 CSTB CCT2 BTD EIF4A1 AFM CRYAB APMAP CYB5R3 NME1-NME2 CPN2 GOT1 ACTN2 ANXA2 NSF DSG1 FTL NPM1 ATRN GC KRT8 RACK1 HYOU1 CCT6A ITIH1 ANXA7 G6PD ZP4 C4A HSPA8 RAB1B HSPA4 C1QBP EEF1D LMAN2 ALB THBS1 GDAP1 VDAC2 SLC25A11 PRDX1 PPM1F LSM2 TTLL12 GNPDA2 PRDX5 H2AC14 HNRNPA1 CTSB ITGB4 NUCLEOLIN PHB1 USP5 ATP1A1 ACTL8 FKBP2 PARK7 ENO1 CTSG ECHS1 PGAM1 DLD GAPDH NLRP9 PKM WEE2 SERPINF2 RAP1B TXNDC5 KRT6A KPRP PI16 NLRP4 CLTC DES EEF2 HADHB PPIA SERPINA3 AKR1B1 S100A9 ERN1 DLST ATAD3C PGLYRP2 CFL1 HBB ANXA5 OPA1 PGK1 PDCD5 VTN NLRP13 IDH1 HPX ANXA6

Column: PMIC-25--s001.xlsx-Table_S4-Table_S4_DAPs_in_M2_and_8_cell_embryos; PMIC-25--s001.xlsx-Table_S4-Unnamed_12
Genes (114): NDRG3 MDH1 ZP4 UBA6 ORM2 CCNI2 ASMTL KRT9 STOM ADSL TTLL12 CCT7 CCT2 AIFM1 ATAD3B PCBP1 VDAC3 HSPA4 ITGB4 TXNDC17 PGK1 OOSP4A RAN GSTM3 ST13 GDAP1 DNMT1 UHRF1 WEE2 ARG2 NLRP9 NIPSNAP3A CCT4 GPX1 KRT10 BPGM GNPDA2 KHDC3L PDCD5 ACTL8 KRT14 SERPINA7 CCT5 GNPDA1 TUFM HSPB1 GAPDH SOD1 PDIA4 ETFA CCT8 PDIA6 TRAP1 HINT1 AHCY ITIH4 CCT3 ASTL GDI2 LGALS1 UCHL1 PLIN3 GRHPR CCDC6 GPI KPRP LDHAL6A KRT16 ORM1 SEL1L UGP2 KRT1 ECHS1 PRDX5 DLST APMAP KRT5 PPIB AKR1B1 ANXA7 HSP90B1 IDH3B MVP PDIA3 CALR PDHB MFGE8 GFUS ABHD10 FH APOC3 PEBP1 HSPA1B ACAA1 LRG1 TCL1A OAT DLD EEF1D CLTC PDHA1 GYG1 AGT NLRP4 TF AURKA QDPR PKM G6PD ETFB USP5 HSPA9 KNG1 ACAT1

Column: PMIC-25--s001.xlsx-Table_S5-Table_S5_DAPs_in_8_cell_embryos_and_blastocysts
Genes (105): MYH6 MFGE8 MERTK PEBP1 HSP90AB1 ERP29 PDCD5 SLC25A3 LTF DES ALDOA PTGDS NDUFS1 CTSG VTN PCBP1 IDH1 MPO ACTN2 ADSL UHRF1 DNAJC13 C5 KRT14 VDAC3 MYBPC3 GSTP1 TTLL12 ACO2 ATP5F1A ZP4 PLIN3 GDI2 KRT18 CCT4 PGK1 WDR1 ERN1 AURKA ZP2 S100A9 CANX VDAC1 EIF4A1 PFN1 KRT5 TUBA1C STOM EEF1A1 CKM PI16 RPL18 TKT TTR NME1-NME2 MYH7 GRHPR ACAA1 PKM TUBA1A APMAP LCN2 ATP2A2 KRT9 LDHA ETFA RAB6A NUCLEOLIN TUBA4A HSPA4 MYL3 ETFB IDH3A GYG1 ACTL8 PPIB CCT5 RAN HINT1 TPI1 KRT1 THBS1 VDAC2 HBA1 ACAT1 ORM2 APOC3 PITRM1 NLRP13 ENO1 LYZ OGDH PRDX1 S100A8 TPM4 KRT6A CCT6A ALPG EEF2 KRT16 ZP1 TCP1 IDH2 PGAM1 HNRNPA1

Column: PMIC-25--s001.xlsx-Table_S5-Unnamed_11
Genes (105): CKM CCT5 TTR DES ADSL HINT1 NDUFS1 STOM ACAT1 PRDX1 C5 VTN PI16 TTLL12 MYH6 AURKA CANX ATP5F1A LTF ERN1 MPO GYG1 TCP1 PEBP1 VDAC3 ATP2A2 WDR1 NME1-NME2 EEF2 HSP90AB1 THBS1 TUBA1C ENO1 IDH3A KRT5 HSPA4 KRT9 TPI1 CCT4 EIF4A1 PLIN3 UHRF1 ALPG PKM KRT1 PPIB LDHA KRT16 PTGDS KRT14 PGAM1 GDI2 KRT18 CTSG IDH2 TKT EEF1A1 ZP1 PGK1 ETFB ETFA ALDOA ACAA1 MFGE8 HNRNPA1 VDAC2 ZP2 APMAP MYH7 NLRP13 LCN2 LYZ MYL3 TPM4 ORM2 TPM1 OGDH S100A9 PFN1 S100A8 MERTK GRHPR ACTN2 PDCD5 CCT6A ERP29 MYBPC3 VDAC1 ACTL8 RAB6A DNAJC13 ZP4 RAN KRT6A TUBA4A ACO2 TUBA1A SLC25A3 APOC3 NUCLEOLIN PCBP1 RPL18 PITRM1 IDH1 GSTP1

Column: PMIC-25--s001.xlsx-Table_S6-Table_S6_DAPs_in_M2_and_blastocysts
Genes (310): DLD UQCRC2 AKR7A2 ATP5F1A GDI2 FN1 RPL18 UGP2 BPGM EZR VTN TXNRD1 ATAD3C GAPDH SERPINC1 BCHE ASTL PDIA4 AFM A1BG NDUFS3 CP CDK5 MDH2 ALDOA SERPINA3 CTSG YWHAZ ACO2 PTGDS LCN2 ITGB4 TXNDC5 CGGBP1 HP WDR1 KRT8 GPX1 FABP5 NLRP5 ETFB GPI CCT7 PCBP1 MYH6 NDUFS1 CRYM C1QBP C1RL KPRP LYZ ACTC1 CKMT2 ACTL8 PDHA1 ATAD3B NPM1 ACAT2 ACAA1 MYBPC3 RPS3 RPS6 MYH9 ALPG CCT8 NDRG3 MFGE8 LDHA CCT3 ARG2 KRT14 PRDX5 IDH3A PGK1 NUCLEOLIN TUBA1C ERN1 KRT6A C1R ABHD10 LTF LCAT ACADM HPX HSPD1 VCP HBB EEF1G DNMT1 CCNI2 GANAB LDHAL6A SERPINA7 NLRP7 AMBP LRG1 PDIA3 NIPSNAP3A PGD TUBB8 ACTG1 CCDC6 UBA6 MYL3 EEF1D TUBB4B LDHB TUBA4A PDCD5 GYG1 P4HB TCL1B EIF5A GNPDA1 AHSG PPM1F ACTN2 ORM2 SEL1L ORM1 HPR ARHGDIA HSPA5 SOD1 KRT1 PPIA TRAPPC10 AZGP1 GOT2 TTR NLRP11 MPO APOH DES SMS PRDX1 AGT AKR1B1 HSPA8 AK1 ADSL HSPB1 PLIN3 HSPE1 TSN EIF4A1 NLRP4 CALM3 PGLYRP2 BTD TRAP1 SERPING1 TCP1 TKT ANXA7 ZP3 WEE2 CKM ACTN4 CALR KRT16 HBA1 FH TXNDC17 H2AC14 IDH1 CANX RAN HSPA1B PGAM1 CLTC ARF1 PRDX2 H2BC14 ANXA2 SERPINA6 EML5 OAT TLE6 GSN DNAJC13 TUBA1A CCT6A STOM SERPINF2 PI16 KRT9 ATP5F1B LGALS1 GFUS RBP4 OPA1 KHDC3L MYH7 G6PD PITRM1 HSPA9 HSP90B1 GSTM3 IDH3B HINT1 PDIA6 APMAP KNG1 PCNA CS KRT10 ATP2A2 EEF1A1 QDPR SERPINA1 SLC25A5 ECH1 PFN1 HADHB C5 ATAD3A UCHL1 ALDH7A1 TPI1 TUFM FLNB ETFA ATP1A1 VDAC1 RAB6A HNRNPA1 ALDOC HSP90AA1 NLRP9 PKM DLST SLC25A3 LMAN2 H4C1 HSPA4 ST13 NLRP13 EPHX1 WDFY1 ANXA6 APOC3 ERP29 THBS1 ZP4 ENO1 RPS27A GPD1 PRDX6 NLRP2 USP5 UHRF1 TF S100A8 NSF GATD3 EEF2 VDAC3 GRHPR PARK7 CCT4 GDAP1 KRT18 HYOU1 CFL1 AHCY CCT2 RAP1B PHB1 GC TCL1A KRT5 ZP1 GSTP1 ASMTL TBCD FKBP2 MDH1 UBA1 PDHB PEBP1 TPM4 IMMT OOSP4A ACAT1 AURKA APOA1 TTN CCT5 S100A9 SLC25A6 HSP90AB1 MVP FTL AIFM1 CRYZ MERTK ATRN ECHS1 PADI6 VDAC2 GNPDA2 ALB NME1-NME2 ZP2 CKB OGDH TTLL12 PPIB IDH2

Column: PMIC-25--s001.xlsx-Table_S6-Unnamed_11
Genes (310): LDHAL6A CKMT2 H2AC14 KRT6A ZP2 H2BC14 PDHB ACTN4 ECH1 ALDOA RPL18 TCL1A A1BG KRT18 CCNI2 AGT HPX EPHX1 AK1 SERPINA1 CALR CCT5 PGK1 TUBA4A LTF ASTL LGALS1 ALB PFN1 IDH3B CKB TXNRD1 ATP5F1A GSTP1 ACTL8 CKM RPS3 NLRP9 TUBB8 QDPR HNRNPA1 SERPINF2 EEF2 AKR7A2 GDI2 UQCRC2 PADI6 ACAT2 HSPA5 ST13 NLRP2 TUBB4B FH GATD3 TCP1 ARG2 P4HB GNPDA2 LCAT EIF5A OGDH CALM3 EZR ARF1 S100A8 RAN ABHD10 TCL1B MVP CFL1 HINT1 CANX KRT1 TUBA1C AURKA GAPDH PPIB CCT2 BTD MDH1 ORM1 ALPG ECHS1 GPD1 NLRP11 RAB6A PPIA TXNDC5 SERPINC1 ZP3 S100A9 UGP2 PDIA4 ATAD3C ACO2 MYL3 MERTK CCT4 HYOU1 HSPA9 TPI1 CCDC6 KRT10 USP5 TSN DLST ORM2 DES HBB GFUS GANAB AMBP ACAT1 ZP1 GDAP1 ERP29 CGGBP1 MYH7 ATAD3B PGD SERPINA3 PCBP1 ENO1 SLC25A3 MYBPC3 WDR1 PHB1 ITGB4 VCP SLC25A6 KRT9 PRDX1 CRYM EML5 OOSP4A TRAP1 SLC25A5 ATAD3A HADHB BCHE LCN2 EEF1D ETFA TPM4 PKM CCT8 C5 NIPSNAP3A KRT14 WEE2 PARK7 NSF CRYZ HSP90B1 ACAA1 LMAN2 ACTC1 NLRP5 AHSG LDHB GOT2 PLIN3 KHDC3L G6PD MPO NLRP7 NLRP4 CLTC HSPA1B UHRF1 KNG1 APOA1 PDIA6 DLD IMMT ATP2A2 CCT7 ANXA2 DNAJC13 ERN1 EIF4A1 TKT GRHPR ACADM PEBP1 HSP90AA1 TF TTR KRT5 NUCLEOLIN VDAC2 ANXA6 GPX1 AZGP1 PITRM1 PRDX5 HSP90AB1 OAT SMS FTL RBP4 SERPING1 PGAM1 VTN EEF1A1 CCT3 RAP1B NME1-NME2 ACTG1 IDH2 CCT6A TTLL12 TTN AFM OPA1 ANXA7 ATRN VDAC1 HSPA4 TRAPPC10 ETFB DNMT1 MYH9 APOC3 LDHA LYZ KRT8 CTSG GSN APMAP RPS27A TPM1 NDRG3 FLNB TUBA1A GPI PRDX6 NDUFS1 TXNDC17 ACTN2 CDK5 SEL1L SERPINA7 H4C1 HSPB1 PCNA GYG1 EEF1G PDCD5 MFGE8 AKR1B1 FABP5 PPM1F ZP4 PTGDS BPGM MDH2 FKBP2 VDAC3 AIFM1 UBA6 TLE6 SOD1 ATP5F1B GNPDA1 UBA1 NPM1 HPR ATP1A1 UCHL1 TUFM RPS6 PRDX2 C1R STOM C1QBP PI16 IDH1 ASMTL APOH KRT16 WDFY1 PGLYRP2 AHCY NLRP13 CP GC PDIA3 ADSL ARHGDIA ALDOC YWHAZ FN1 THBS1 MYH6 NDUFS3 GSTM3 HSPD1 CS HSPA8 KPRP ALDH7A1 LRG1 IDH3A SERPINA6 TBCD PDHA1 C1RL HP HSPE1

Column: PMIC-25--s001.xlsx-Table_S10-Table_S10_List_of_DAPs_after_pair-wise_comprison_between_in_M2_8_cell_embryos_and_blastocysts
Genes (17): TF LRG1 ITIH4 KRT9 ORM2 KNG1 ASTL AGT KRT5 KRT10 APOC3 KRT1 KRT14 KPRP KRT16 SERPINA7 ORM1

Column: PMIC-25--s001.xlsx-Table_S10-Unnamed_1
Genes (98): IDH3B C2 TRAP1 AKR1B1 GNPDA2 DLD AIFM1 ETFA PCBP1 AHCY GDAP1 PDCD5 CCT8 ZP4 ITGB4 SOD1 PDIA6 GRHPR MVP AURKA PDIA4 UBA6 GNPDA1 ANXA7 RAN ACTL8 GSTM3 STOM MFGE8 TCL1A ACAT1 FH ECHS1 TXNDC17 NIPSNAP3A CCT2 HSPA9 HSPB1 PEBP1 SEL1L UHRF1 ACAA1 PGK1 BPGM NLRP9 ADSL CALR PDHA1 OOSP4A PPIB MDH1 GDI2 GAPDH KHDC3L CCT4 EEF1D ASMTL CCT7 DNMT1 HINT1 TTLL12 WEE2 CCNI2 APMAP CCT3 HSPA1B USP5 DLST UCHL1 LDHAL6A PDIA3 GYG1 QDPR PRDX5 LGALS1 ABHD10 G6PD GPI CCT5 TUFM HSPA4 HSP90B1 PKM CCDC6 ATAD3B ETFB NLRP4 VDAC3 UGP2 GPX1 NDRG3 ST13 ARG2 OAT PLIN3 CLTC GFUS PDHB

Column: PMIC-25--s001.xlsx-Table_S10-Unnamed_2
Genes (45): HSPA4 CCT5 TPM4 HINT1 PGK1 ADSL ETFA THBS1 ACAA1 IDH2 TTLL12 MYH6 ETFB PKM IDH3A GYG1 ACO2 ATP5F1A ACAT1 PITRM1 TPM1 TUBA4A ACTN2 TTR NDUFS1 ERN1 CKM UHRF1 MYBPC3 C3 ACTL8 DES GDI2 PDCD5 OGDH APOC3 GRHPR NLRP13 PLIN3 MYL3 AURKA APMAP CCT6A MYH7 ATP2A2

Column: PMIC-25--s001.xlsx-Table_S10-Unnamed_3
Genes (62): ORM2 KRT1 KRT14 RAN RPL18 PRDX1 PTGDS PPIB KRT9 TUBA1A PFN1 ENO1 RAB6A CTSG HSP90AB1 KRT6A ZP4 MERTK LTF NUCLEOLIN ALDOA C4A C5 TCP1 PCBP1 MFGE8 IDH1 ALPG KRT16 LYZ CCT4 STOM LCN2 LDHA VDAC1 ZP1 DNAJC13 MPO VDAC3 ERP29 EIF4A1 CANX PI16 TPI1 WDR1 SLC25A3 GSTP1 TKT HNRNPA1 PGAM1 ZP2 KRT5 NME1-NME2 EEF1A1 TUBA1C KRT18 VTN PEBP1 VDAC2 S100A8 EEF2 S100A9

Column: PMIC-25--s001.xlsx-Table_S10-Unnamed_4
Genes (41): H4C1 KRT10 TPM4 LRG1 MYL3 MYH6 TUBA4A ERN1 ACTC1 MYH7 A1BG TPM1 SERPINA1 APOC3 ACO2 MYBPC3 ORM2 TF KRT9 AGT C5 ITIH4 ATP2A2 ATP5F1A IDH2 BTD DDX6 PITRM1 TOMM34 OGDH ACTN2 ASTL CCT6A CKM KNG1 SERPINA7 KRT14 NDUFS1 AK1 THBS1 CKMT2

Column: PMIC-25--s001.xlsx-Table_S10-Unnamed_5
Genes (120): RAB6A DNMT1 LCN2 TPI1 ACTL8 IDH3B PRDX1 PRDX5 PCNA MYH9 LDHA ZP2 GNPDA1 CCT5 ALPG NSF CCT3 HINT1 TUBA1A CCT2 CTSG PEBP1 TUBA1C PPIB MFGE8 PPIA LTF CANX TXNDC17 S100A9 PARK7 LDHAL6A RAN PDHA1 MDH1 HSPA4 BPGM MVP PI16 EEF1A1 ANXA7 VTN RPL18 VDAC3 GSTM3 KRT6A HSPA9 NLRP4 CGGBP1 DNAJC13 HSPB1 WDR1 PCBP1 CCT4 NLRP5 NIPSNAP3A KRT18 C1QBP HSPA8 AIFM1 HNRNPA1 EEF2 KHDC3L ETFB NLRP7 STOM GPI CCT7 GYG1 GPX1 GPD1 ZP1 ABHD10 PTGDS FTL PDIA4 C5 ALDOA GSTP1 WEE2 NLRP9 GOT2 PFN1 MPO DLST GDAP1 ZP4 HSPA1B OOSP4A C6 ERP29 UCHL1 NUCLEOLIN CALR EIF4A1 MERTK PDIA6 ATAD3B CLTC ENO1 TUFM OAT CCT8 P4HB TCP1 NME1-NME2 GSN ARG2 LYZ GNPDA2 PDHB GRHPR EEF1D CRYZ VCP OPA1 S100A8 HSP90AB1 NLRP11 TUBB4B

Column: PMIC-25--s001.xlsx-Table_S14-Table_S14_Lineage-specific_proteins_enriched_in_TS_EVTs_and_ST_3D_proteomes
Genes (26): ARG2 GSR OSBPL8 G6PD IGFBP3 KRT80 FSD1 IQGAP2 PFKM ASMTL TACC2 CKB HSPA2 NES CRABP2 GMDS UCHL1 TMT1A KRT17 HAPLN1 L1TD1 ENO2 FBLN2 ANPEP CYP1A1 AIF1L

Column: PMIC-25--s001.xlsx-Table_S14-Unnamed_1
Genes (41): LRP2 TRIM29 COPG2 FGFBP1 YAP1 LGALS3BP COL4A1 LAMB1 CLU FBN2 S100A6 NMI PAFAH1B3 MRPS17 LAMA5 IRF6 DTX3L RIGI COL1A2 AGRN EPB41L2 EIF2AK4 VIM LAMA1 C1orf116 SERPINB1 ITGB6 HSPG2 NID1 LAMC1 GALNT3 DSG3 GSDMD CBS SH3BGRL3 LAMC2 EGFR TRIM25 ADAMTSL4 NT5E HINT1

Column: PMIC-25--s001.xlsx-Table_S14-Unnamed_2
Genes (119): SACK1F FAR2 SEC22B TM9SF2 CPM PSG3 LIN28B SLC2A1 LUC7L3 FN1 SLC7A8 FNDC3A WFS1 TNS3 RAP1B LYN PTPN21 SLC38A2 CKMT1A SDC1 GAN SEC61A1 PPM1B GSTA4 ENG MTHFD1L GDF15 SPRY4 SMPDL3B MPP1 GALNT2 TFPI SLC49A4 LGMN EPB41L3 ST3GAL4 TFRC ENDOU CMAS DNAJC3 HACD3 RAI14 DAB2 CANX ALB HEXIM1 CGB3 MAGT1 GRAMD2B HYOU1 SLC7A2 MOCS3 GABPA ERVW-1 SLC22A11 BPGM ACSL4 DHX32 MISP3 CYP19A1 HDHD3 DPP4 NSF EHD1 TMEM33 WLS C2orf72 SLC9A1 DDX19B RTL8C STS NECTIN3 TF ITGA1 POR GRWD1 HMOX1 SEC63 KRT5 PDXK CAPN6 KRT10 PDLIM2 GNS FASTKD2 CRYAB MANF POLR2D FDX1 ACADVL STXBP1 PDIA3 SNX27 ATP6V0A1 MESD MICALL2 DYSF MYDGF PLPP3 TFPI2 PGRMC2 SURF4 SLC38A9 CYP11A1 SSR4 ARF4 PHOSPHO1 HSPB1 HSD11B2 LGALS16 SORBS1 CALR SEC11A COBLL1 GNE KRT23 CSRP1 GDPD3 ALAS1

Column: PMIC-25--s001.xlsx-Table_S17-Table_S17_DAPs_in_ST_3D_vs_TS_proteomes
Genes (1187): LRRC40 MAN1A2 DPP3 PRPSAP1 COA3 AK4 ADAR CSTB ADGRG1 GAA SLC1A3 RAB3B L1CAM APMAP IDH3A TOM1 TMEM41A ATXN2 AHNAK ECI2 PUS1 ADPRS PRPF4 GLO1 TMEM70 SLC2A1 CMAS PDLIM1 ALAS1 PEA15 COG4 RPS24 TYMP MAP4K3 ENO2 FDX1 SORBS1 CBR1 EIF3L HLA-A FERMT1 BZW2 YIPF3 CD2AP COL4A1 TMEM41B NT5E SLC20A2 TMEM87A XPNPEP1 EPS15 RBBP4 PRKAG1 CDCP1 GMPPB RUVBL1 SRSF9 CDC42BPB KIF2A ME2 ACO1 STARD10 PEPD PUS7 SLC1A5 IRGQ HS1BP3 SRPRB BCAT2 HSD17B1 ABCD1 KPNA2 IDH1 CRYZ EPB41L5 PKN2 SEMA7A GLMN LAMB3 ALDH3A2 DCTN3 RIMOC1 LMAN1 HIP1R TBCA MMS19 TBCD C6orf132 SOAT1 CGB3 GTPBP4 NUDCD1 TAGLN2 M6PR GSTA4 PAK1 HEBP2 ADH5 CTSA APOE FSD1 SH3GL1 ACACA CD276 PLPP3 SMPDL3B ZMPSTE24 SEPTIN7 SNX5 SUSD2 RPLP2 HIBCH FAM169A ANXA6 TFRC RAD23B PSAT1 DNAJB11 ESD AP2A2 PWP2 NPC1 ERVV-2 CBS ECH1 HMGCL EXOSC4 GRHPR SHTN1 PYGB KRT2 HMGA1 DOCK7 NAP1L1 PPME1 LPCAT3 PLD3 TMEM245 RCN1 HECTD1 H3-3A ANXA4 YIF1B TRIP10 GDF15 FHOD1 CSRP1 NDUFV2 GBF1 LAMA3 CLIC3 EIF3H MGLL SSR4 PTPN11 TUSC3 INA DHRS9 RGS10 GPS1 ANXA1 DYNC1LI1 GORASP2 SNX27 ARL3 GNB2 LUZP1 MAP2K3 TMBIM6 SNX6 TMSB4X EPHA2 ALG5 SH3BGRL2 ZDHHC5 TJP1 FDFT1 MYG1 FERMT2 FLNA FAM91A1 NECTIN3 TNS3 CEACAM1 UGP2 AFG2A COTL1 ZC3HAV1 GSTO1 SLC27A6 ENAH SEC61B CKMT1A CDK1 CPM DECR1 KIF13B HERC4 DNAAF5 RAB2A ERVW-1 PGF CSDE1 PPP4C TAP2 FAM114A2 RPL9 DDOST ATP6V0A1 NSUN5 GNAI2 GOT1 SLC25A5 FAH TM9SF3 CD55 EHD2 DAD1 ECHDC1 NPLOC4 LAMC1 P4HB FHL2 ZC3H14 LIN28A PRPS1 PGM2 GSN TOP2A KRT1 SLC7A8 MTHFD1L GIGYF2 PURA CYP1A1 MYBBP1A AACS SEPTIN9 SDHA CDS2 RBM25 HSD11B2 ARFIP1 CAVIN1 TARS1 RALA CHID1 SEPTIN11 ARL6IP5 TACC1 TMT1A PDE12 HNRNPUL1 RPS17 KIAA1671 GLA SNX18 TBCB FASN ITPRID2 PRKAR1A LUC7L3 ATXN10 EIF3I SUMO1 ARF5 RPL27 DNAJC10 ADSS2 CRYAB CD44 SETD3 EEF1A1 EPB41L2 DNAJC5 VPS53 UBA3 MYDGF ACAT1 ASS1 WFS1 FBXO2 DGKA SARS1 PFKM NUMB DHX32 HDHD2 DFFA RECQL CNDP2 SNX4 TES TAGLN MTMR10 PLS1 MAP2K1 C1QTNF6 PPIA CHAT MGAT1 HDHD3 MRPL53 PPP6C RELL1 PHLDB2 SARS2 PURB IGF2R MMGT1 AATF CRKL SCYL2 DERL1 TRIM29 CANX NFKB2 RPS3 PROCR NIBAN1 OLR1 EIF3A PSTPIP2 MFGE8 REPS1 RRAGC FN1 ITGB6 GABARAPL2 NDUFV1 CNN1 MAPRE2 PFN2 RPL19 CALD1 TXNDC9 TPP2 CRTAP FNDC3B NXN SLC38A2 B4GALT1 PPP3CA NUP50 COPE ADISSP SACK1H AK3 IDE UCHL5 ERVH48-1 TMEM214 ACAT2 GALM ATP1B1 COXFA4L3 USO1 SLC12A4 CALR TMED4 BLVRA HS2ST1 ARF4 GYG1 HSPB8 ARFGAP2 LAMA5 SGPP1 EML2 MLEC ARMCX3 TRIM25 NANS S100A13 SYNE2 ACOT7 PPL SPCS2 TWF1 ELOB PREB KRT6C TGM2 PHOSPHO1 LSM2 LMCD1 CROT STAU1 SLC9A1 FAF2 CD9 ANXA11 AHCTF1 GPR107 DSP EXOC4 GSS VASP GMPPA MRPS22 RPP30 CSRP2 HLA-G DSC3 PYM1 ALDH9A1 CDV3 PPP6R3 STS SCYL1 TXN RAB9A UROD TOMM34 BCL2L13 ITGA1 EEF1G LIN7C TMEM33 MDH1 CLPTM1 CRK GPX4 MTCH2 NUP107 NOP2 CCAR2 EIF3C TRIM16 PDCD6 FABP7 NCLN SPG21 ENDOU RBMX GNAQ PTPN21 SEPTIN2 CARHSP1 MAT2B TOR1A DAB2 SQLE CTPS1 BLMH PALM2AKAP2 EPB41L3 WDR12 DCTN2 SH3PXD2B SEC31A ERLIN1 CD274 STK24 SEC61A1 RAI14 SRPRA MYO18A SDC1 GPAA1 TEX10 MYO1B LASP1 VPS4B YWHAQ MAPK14 UQCRQ GET4 RAB3D CTSC TUBB6 SHMT1 PLIN3 MRI1 RRAS FBLIM1 COBLL1 PDIA3 RTN3 TUBA1A OAT RIC8A LBR RPL24 NDUFC2 AGO2 CLIP1 ANO10 GNL1 PIN1 LLGL2 CSK NIFK TIPRL GDPD3 COPS2 CYP19A1 SPTBN1 UBE2E2 LEP OGA CAD VWA1 FDPS KIFBP FADS2 GMPR2 USP47 DDAH2 FEN1 HPGD ACOX3 COL1A2 DDX3X TSFM DUSP3 TIMM44 KPNA6 EIF3D ANKRD2 OPTN PPM1G ASCC3 TFAP2C GALNT2 TMED5 BZW1 RHPN2 MTHFD2 HMOX1 CDH1 CETN2 RAB4A MAN2A1 PSIP1 DCTD FLII PDCD5 ARHGDIB CTH LSS RBM42 ISG15 H2AX IRF6 PARP4 CHCHD2 CDK2 ANXA3 GNPDA1 S100A4 HAT1 TSPAN9 HSPB1 RAP1B RPS12 DNM2 GRAMD2B CPSF7 STMN1 KRT23 SCRN1 SLC25A3 PSME2 PPP2R5D CLIC1 SSB NDUFB9 EPPK1 HMGB1 HSPA5 KRT10 SUPT5H PPP4R1 FBLN2 PAFAH1B3 RMND1 MPDU1 RPL27A DSC2 COL12A1 PODXL FAR2 S100A10 NUFIP2 CHMP1A AAMP SEPTIN10 HUWE1 TM9SF2 C2orf72 AUP1 USP24 YAP1 PSG3 COPS6 UQCR10 MOV10 PHGDH GOLGA2 MSN MRPS7 ATP13A1 CNN2 OXSR1 GALNT3 STK4 SERPINB1 OSBPL3 SEC24A CAPN6 ASMTL PRPSAP2 FSCN1 PGAM1 KRT9 CALM3 PAICS RPL22 FBXL18 WDR44 PRDX3 FDXR WBP11 ARID3B CTSL UBLCP1 STK26 PSG5 RTKN CD59 ROCK1 ERMP1 PPIB RPL18A PLBD1 LIFR ZYX PRMT5 DHRS7B AKAP12 RPIA NRDC PIP4P1 FBXO22 HINT1 EEFSEC LAMB1 FNBP1L AARS1 PIP4K2A BCL2L1 MAVS NUTF2 GCA EXOC6B HM13 DCPS ISYNA1 MTARC1 HTRA4 DDAH1 LGALS1 MYO1D DPP4 ITGA3 QDPR AXL EPS15L1 GRB2 AKAP8L MICAL1 TFB2M EIF3G DLST PSMD10 PFKP NXF1 RPL37A ACSL1 CCDC124 NLN TMED10 PXDN SPTAN1 PML RAP1GDS1 POP1 ILF3 SOD2 TP53I3 CPOX PAWR SEC11A S100A11 CHORDC1 HAPLN1 YIPF6 PTPRF BAG3 AGL SFN DNPEP SERPINB5 PARD6B SRM LPP LAMA1 ADM HACL2 EIF3B PDXDC1 RPS6 PAPSS1 GAR1 RPS4X DOCK9 HADH CFL2 COMT RRM2B EPCAM TNPO3 MRPL14 VKORC1L1 PRKACA HIBADH UFD1 LGMN RRBP1 BOP1 TGFBR3 CGN MICALL2 UCHL3 RPS11 ACADVL ABRAXAS2 PDXK LMAN2 SYNPO HNRNPH2 PSME1 GGCT TMED7 SLC38A9 COBL SLC25A4 NAMPT ENDOD1 CBLB HOOK2 TBCE FHL1 HPX NDUFS8 EMC7 TCIRG1 TIMP3 CD63 DYSF CPNE3 ALDH2 RAB6B KRT5 ADK PRKCI SLC27A4 AKAP8 ADSL CLU RAP2C NID1 TRAP1 USP39 MCU WDR26 ECPAS CAPN2 ANPEP GBA1 GALE GART YWHAE VPS37B PDIA5 PEBP1 MESD MICALL1 DNAJB12 CPEB4 HYCC1 CMBL SRI VPS28 PLOD1 RO60 NADSYN1 PARVA HLA-C TXNRD1 ALG2 PAK2 UCHL1 MRPL1 CBX3 CISD1 HPRT1 CLTA UPP1 CEMIP2 CLIC4 ARG2 ANP32E ABCG2 PUM1 YWHAH RP2 LOXL2 ABHD10 CNOT1 HSPE1 MVD PABPN1 KRT16 FTH1 CKAP4 SLTM RPS13 CDH5 RNPEP TTC1 NOC2L ECE1 FABP5 LYN ME1 FNDC3A TUBB PTGR1 SAMHD1 IQGAP2 RPL30 ADGRL3 HLA-F BKGD SRGAP2 SLC22A11 UFM1 AGRN CGA CNN3 UBAC2 DLG1 ARL8B EIF4G2 SACK1F PDLIM2 SEC23B CUL5 TUBA1B PYCR1 RPS6KA3 GNE ODR4 UBXN7 PKN1 GBE1 DAP3 CRABP2 LRP2 PICALM EIF2AK2 TINAGL1 CISD2 VSIR NUDT4 SPATS2L HECTD3 EGFR SEC11C AMPD3 PTPN23 DBN1 RUVBL2 DHCR24 PYGL GAK FLNB G6PD ARHGAP27 LRRC57 RNF2 TRA2A LCP1 NUDT5 JPT1 AFAP1L2 GLYR1 RPS6KA1 EIF4G1 PITHD1 RDX MAP1A LGALSL PTK2 OSBPL8 HSPA13 DYNLT1 PPA1 TUBB2A TRAM1 PKP2 NOP9 STOML2 DNAJB6 ELOC S100A16 TRIM71 HSPG2 ATP6AP1 GSTM3 SYNJ2BP GNS EFNB2 MXRA8 ALDH7A1 TCAF1 PHLDA2 SETD7 MYO1E ASNS S100A6 ARHGAP8 GNG12 COPS3 SMAP1 TF SRP9 SLC25A11 SRRM2 VAMP7 LAMTOR1 CCDC50 TMOD3 MTHFD1 MISP3 RPA1 CUL4B ESYT1 ENG CYFIP2 RSU1 MME CORO1C STAT3 C1GALT1 CBX1 PGRMC2 VPS37A NOSIP G3BP2 NAGK NES GCLM L1TD1 ST3GAL4 HEXIM1 TRPV2 VAMP8 MCM4 UBR4 DSG3 BABAM1 TCEA1 ACIN1 ITGA6 ANKS1A IMPA1 THRAP3 FKBP3 SLC19A3 CPSF1 DKC1 CRYBG1 DLG5 ACOT13 SEC22B CYC1 RRP12 ACTC1 ARID3A PPP1R12A SCD SLC16A3 SH3BGRL3 ENY2 SLC7A2 GMDS QSOX1 OTUD6B MPP1 DDX42 COPS5 GSR STK3 EFL1 CDK9 SMC3 NSF EIF3K NECTIN2 HTATIP2 GNL3 TMED2 EML4 WLS FKBP2 ACSS2 SNRPB2 TXN2 TENT5A MCM7 EEF2 HMGCR TAB1 UBE2N HYOU1 PPP3R1 MFN2 GOLGA4 RIGI CLPX RPL21 PLCD1 CYP11A1 LRRFIP1 WARS1 HSD17B12 SURF4 SDF2 HSPA2 PGD EXOC7 MIF NUP188 LGALS3 HIKESHI CYB5B F3 ADD1 EBP PPM1B TOR1AIP2 SEC63 SERPINE2 PGRMC1 TUBB4B MANF WDR82 LIN28B PAFAH1B2 GCSH TAB3 EXOC5 PTGES DIAPH3 ARHGEF1 SOD1 ADAMTS1 RER1 ANKRD17 PPAT NIPSNAP1 TFPI2 LDHB PPP1R7 NASP PABPC1 DBI SPCS1 PNP ITGB4 IDH3G SUCLG2 PRXL2A SNX2 UQCRC2 KRT80 P3H1 CKB FXR1 DNAJC3 KIDINS220 DPYSL2 AGPS SYNCRIP PREP MFSD12 CYRIA CACYBP SPCS3 MICU1 ARRB1 BLVRB FAM3C PTRH2 PPP1R18 P4HA1 ALB SF3B4 POLDIP2 SMS SERPINB6 RYBP ITIH5 PLCXD3 ATP5PD CPNE1 SCAMP1 BCAT1 EHD1 EIF3E RPS6KA4 IDH2 TFPI SLC35E1 EPS8L1 MOGS EIF4A2 KRT7 ABCF1 PPP2R1B NHERF2 RPS27 HSD17B4 LGALS16 SCAMP3 TMEM258 SUPT6H SLC49A4 CCN1 KDELR2 CASP3 LTA4H PGM1 TOP1 ITSN1 PLIN2 GGPS1 APP COX7A2 PMPCA PARP1 TNFAIP2 PSMF1 KRT17 AIF1L LARP4 ACSL4 ASH2L ANXA7 CDKN1C APEH FLNC SLC5A6 MAP4K4 CASP6 MAP4 ARIH1 RPS2 EIF2S2 PLOD3 SEC16A MSMO1 TBC1D10A TST ACTR1A MT-CO1 ERLEC1 MYL3 GARS1 BPGM ARHGEF7 DYNC1H1 CLPTM1L SSR3

Column: PMIC-25--s001.xlsx-Table_S17-Unnamed_12
Genes (1207): TCAF1 YIPF3 MICAL1 AFG2A EIF3I ITGA3 AATF TMPO PTPN21 COPS5 CCDC124 MYL6 ANO10 TRAM1 PDCD6 DLG5 TMEM33 NUP188 PABPC1 PSME2 PFN2 PLEC CASP3 RTN3 CALR OLR1 PYM1 ARMCX3 PGRMC2 COX7A2 ANXA11 PURB CCDC50 PLIN2 RPL21 FHOD1 OGA AUP1 GNG12 WDR82 PKN1 MOGS PML NECTIN2 SRI NUFIP2 VKORC1L1 ACSS2 TOR1A MYO1D SYNJ2BP PFKM COL4A1 TBCD RBMX EIF3L SSB HSD11B2 GGCT EXOC7 TAB3 GPX4 SMC3 HS1BP3 SFN LDHB MAN2A1 DCTN2 STK24 CMBL CSRP2 TUBA1A AGPS EHD2 DFFA NFKB2 PLS1 C1QTNF6 PRPF4 ITIH5 GARS1 PLCD1 MRPS22 CBX3 RAI14 GBF1 DNAJB6 BZW1 RPL30 NANS MCM7 TTC1 C6orf132 TMED10 AAMP DDAH2 CRYBG1 S100A4 RRAS GAR1 GLYR1 KRT1 SSR4 FABP7 FBXO22 HSPB1 CLPTM1 SLC3A2 PPL ZC3H14 HSPB8 YIPF6 SACK1F LRRFIP1 PITHD1 SPTAN1 SNX6 ARG2 SOD1 KRT16 HMGA1 LCP1 PTRH2 ADK SRRM2 SCYL2 RP2 COXFA4L3 TP53I3 ADGRL3 FSCN1 DUSP3 RPL22 CKMT1A PTPN23 C2orf72 ENG USO1 HYOU1 DYNC1LI1 SNX5 VAMP8 LTA4H HYCC1 MSN CGN PARP1 PDCD5 YWHAQ PGF PMPCA SAMHD1 IMPA1 CYP1A1 WDR44 CACYBP CRK YWHAE NIPSNAP1 MYL3 CBS PEBP1 NSUN5 RAB4A CSRP1 PSAT1 LRP2 ACAT2 MTCH2 FNBP1L AACS CHCHD2 KPNA2 HM13 P3H1 CGA SEC61A1 MRI1 TUBB4B MRPL1 ENO2 TEX10 MTARC1 SHMT1 PLBD1 EIF3B CGB3 ELOC RPLP2 NUDT5 GART CNN2 TOP1 LGALS3 HNRNPH2 DPYSL2 RAP1GDS1 TXN2 FLII RPS27 SRGAP2 PAPSS1 FKBP2 AHCTF1 SEC63 MAVS IDH3G STAT3 DNM2 SRM GALM ENY2 CTSA NPC1 EFL1 GMPPB DNAJC10 MYO18A FTH1 PDLIM2 SLC7A8 MICALL2 CBLB COBL SYNPO CTH MTMR10 RAB2A THRAP3 OAT OXSR1 SLC12A4 VSIR PDXDC1 TOR1AIP2 SF3B4 NUP50 ATP6V0A1 DCPS MRPL14 GDF15 PTGES ABCD1 SH3PXD2B PPIA GPAA1 FSD1 PTK2 TBC1D10A EPS15L1 TUBB6 NXF1 RCN1 APMAP SPCS3 PURA IRF6 HEBP2 RPS13 ITPRID2 VPS4B CDK2 RAD23B GET4 HAPLN1 LRRC57 ADM NECTIN3 UQCR10 PKN2 H2AX GLA YWHAH CDV3 RAB3B ERLIN1 SERPINB1 STMN1 EFNB2 SLC25A5 NDUFV1 NT5E LOXL2 ESD PRKAR1A MAP4 VASP ARHGAP27 APEH ERLEC1 PSIP1 MCU KIAA1671 EPB41L3 GMDS PDLIM1 UBR4 RPS11 DOCK7 EPB41L1 RPL27 SETD3 GALNT3 SLC9A1 LYN EXOC5 ANKS1A KRT5 DAB2 DCTN3 PSME1 OSBPL8 NOC2L LUZP1 ADGRG1 ACADVL SNX2 TPP2 PABPN1 CD44 PIP4K2A SPG21 BLMH TXN HINT1 SEC31A GCLM MESD STK3 ANXA1 BABAM1 SLTM PAK1 RAP2C AKAP12 CTPS1 S100A6 CCAR2 DDAH1 PLIN3 CD63 FLNB TMEM214 CISD2 PAICS UFM1 ALDH3A2 IDE ASNS LASP1 ARL3 SCAMP3 PYGL GDPD3 DHRS9 SUSD2 ACSL1 G6PD PARVA PSMF1 ARHGDIB SOAT1 G3BP2 TAGLN2 COTL1 LMAN1 MFGE8 FNDC3B MIF CSTB HECTD3 KIDINS220 RTKN HNRNPC GNL3 LUC7L3 GOLGA4 PGRMC1 KIFBP SLC19A3 AK3 GRB2 ANXA3 AKAP8L ILF3 FERMT2 MME RPS3 TOP2A TGFBR3 PDE12 PTGR1 DSG3 HIKESHI VWA1 TMOD3 KRT9 ECH1 LBR CDH5 TINAGL1 ACAT1 MSMO1 PPP1R7 SLC20A2 FBXO2 NAGK USP39 ADISSP RBBP4 SEC61B ATP1B1 NOP2 DHX32 KRT6C EPHA2 ATXN2 UBE2E2 ODR4 SSR3 EPS15 EXOC4 SH3BGRL2 DPP3 TMED2 PYCR1 ABRAXAS2 AKAP8 MICU1 DNAJC3 RPS4X PPP2R5D FNDC3A HDHD2 CLIC1 FAH RPL19 GNAI2 L1TD1 CNOT1 DAD1 ADSS2 TMEM87A GNAQ PGM2 CNN1 SLC38A9 PLPP3 EHD1 HMOX1 NUP107 CETN2 SLC35E1 FDX1 ARID3A PRPS1 MDH1 CLU IDH1 CYB5B SRPRA ITSN1 ACO1 ITGA6 DNAAF5 TRIM29 ECPAS STS CD274 UCHL3 NLN ASCC3 PALM2AKAP2 MANF HMGB1 AP2A2 S100A10 SHTN1 PPP1R12A CORO1C NID1 TJP1 NOSIP COPS3 SEC16A SPCS1 ANKRD2 CISD1 ANPEP GNL1 MGLL ACTC1 AARS1 PPP3CA TUBB2A MAT2B ARHGAP8 MYH10 SH3GL1 PODXL SEMA7A BCAT1 GSR PIP4P1 AXL PTPN11 CLIC3 XPNPEP1 TCEA1 FADS2 L1CAM CYRIA HNRNPUL1 SLC16A3 ASH2L PHGDH FBLN1 FBLIM1 COL12A1 WBP11 TRPV2 TUSC3 CDC42BPB STK26 SDC1 STARD10 STAU1 RPS6KA1 ANP32E SETD7 MRPL53 EIF3K DSC3 AGL FAM3C SERPINE2 GCSH FN1 OPTN RPS6KA3 WDR12 TRIM71 PPM1G PEPD TMT1A TFRC PRPSAP2 STK4 CDKN1C PUF60 HAT1 LAMB1 PPP1R18 QSOX1 CCN1 GRAMD2B ACACA MYO1B FLNA ENDOD1 PXN SACK1H DBI FHL1 CBR1 NAMPT TCIRG1 SEPTIN11 BZW2 LAMA3 HPX RPS24 BAG3 CYP11A1 ARID3B PRMT5 TMEM245 CLTA MACF1 RPS2 CLPX RBM42 SLC25A4 PAK2 HERC4 SLC2A1 ISYNA1 PUM1 DCTD MT-CO1 LEP HSPA13 HECTD1 LAMB3 SLC1A3 GMPR2 EGFR TM9SF2 TMEM258 NUDT4 PPP6R3 ARL8B TFPI TRAP1 SPCS2 MYH14 UBE2N ITGA1 CEMIP2 SLC25A3 ANKRD17 ABCG2 CD9 UFD1 CNDP2 COPS6 PTPRF YIF1B HPGD F3 EIF3D FBLN2 SORBS1 IKBIP PPIB CTSL PHOSPHO1 SQLE UGP2 PGM1 CAPN2 ERVW-1 TMED5 DDOST PAIP1 DBN1 TOM1 FABP5 IDH2 HSD17B12 ARL6IP5 APP PYGB HSD17B4 GALE DLST MYG1 ATXN10 PLOD3 TSPAN9 EEF1A1 PREB DPP4 NCLN DNAJB12 KRT17 LIN28A SUPT6H AK4 TBCE AMPD3 USP47 SPTBN1 HLA-G EIF4G1 TACC1 TNPO3 TPM1 EPPK1 EML2 BLVRB CRTAP KRT7 NIFK BCL2L1 TXNRD1 ADAR CRKL RPL27A ESYT1 PPM1B TMEM41B RELL1 AGO2 PREP P4HA1 HMGCR SCYL1 CARHSP1 LAMA5 CPNE1 ARRB1 AIF1L SMAP1 MGAT1 KRT23 CASP6 SEPTIN10 RECQL PPME1 SLC25A11 CANX MMGT1 PROCR WARS1 CAVIN1 ACOX1 CDK1 ROCK1 GSTO1 C1GALT1 ISG15 ENAH REPS1 TMEM70 CLIC4 FAF2 CAST ALB MAPRE2 CROT TRIM16 CPSF1 HSD17B1 ARF5 PSG5 KPNA6 GAK DERL1 GCA FDFT1 PSTPIP2 FDXR SLC7A2 MTHFD1 SEPTIN7 ASMTL KRT10 UQCRQ PRDX3 EEF2 ANXA4 CLPTM1L RPL37A LAMTOR1 SEC24A MAP4K4 ANXA6 P4HB MFSD12 ST3GAL4 TGM2 PLD3 NRDC CAPN6 MISP3 APOE PARP4 SH3BGRL3 PPP2R1B SERPINB6 MPP1 VPS53 LIN7C TUBB ACOT13 HS2ST1 PGAM1 SEPTIN9 TMBIM6 GOLGA2 SRPRB ARFGAP2 MAP2K1 ERVH48-1 LMAN2 GORASP2 BLVRA RRP12 PSMD10 EIF3E PHLDB2 LGALS1 ME2 DSP ECI2 CMAS SLC27A6 TNS3 DNAJB11 DHCR24 LARP4 SOD2 LPP GBE1 RAB6A LGMN CD55 HOOK2 PEA15 ADH5 GBA1 NUMB RPL24 COPS2 TMSB4X ELOB PLOD1 CALM3 TWF1 GYG1 CPEB4 PDXK TAP2 TIMP3 RPP30 ALG2 SDHA COBLL1 WDR26 GNS MVD HLA-F S100A13 NASP MXRA8 SEC11C RRAGC EIF2AK2 PARD6B RRBP1 PKP2 HIBADH HPRT1 PPP3R1 RPS6 RPL18A RNF2 FAM91A1 SDF2 ADAMTS1 FASN WFS1 SPATS2L GSS DGKA DLG1 PRKAG1 CRABP2 RIGI MAN1A2 CD276 MYBBP1A ACOX3 SARS1 ZYX RGS10 EXOSC4 SUPT5H LLGL2 AGRN RPA1 GABARAPL2 ALDH2 MPDU1 CTSC EPB41L2 TYMP SGPP1 MLEC MYDGF M6PR CFL2 MMS19 IGF2R PDIA5 MAP2K3 LAMA1 EBP NPLOC4 HADH CSDE1 SLC38A2 SNX27 CHAT S100A11 DIAPH3 LPCAT3 KIF2A FERMT1 NDUFV2 TFAP2C CPM HSPE1 ADD1 RIMOC1 HTATIP2 YAP1 PUS7 CPOX NHERF2 PNP EIF2S2 CPNE3 LGALS16 DYNC1H1 TF CDS2 CHORDC1 HIBCH DAP3 SARS2 SLC49A4 UBLCP1 UQCRC2 ASS1 RUVBL1 GALNT2 FLNC CEACAM1 SLC5A6 POLDIP2 HTRA4 UBAC2 CYC1 AHNAK OSBPL3 BKGD TFPI2 GPS1 SEPTIN2 PPA1 GOT1 CHMP1A RRM2B EIF3H ARIH1 PGD FKBP3 SCD ARFIP1 FAM169A VAMP7 TRA2A NDUFB9 BPGM KDELR2 BOP1 HSPG2 CLIP1 HSPA2 IRGQ SCRN1 MCM4 VPS28 SLC1A5 GMPPA DHRS7B EXOC6B KIF13B JPT1 EML4 CAD RAB9A TST GLO1 LIFR IDH3A GNPDA1 EIF4A2 DKC1 EPS8L1 SNRPB2 NUTF2 ARHGEF7 EIF3G PPP6C PXDN TRIM25 SYNE2 BCL2L13 RPS12 EEF1G EEFSEC PRKACA TUBA1B DECR1 SRP9 GIGYF2 MAPK14 HIP1R GSN RNPEP TMED7 PRXL2A TNFAIP2 CD2AP ABCF1 PSG3 COMT LAMC1 COL1A2 OTUD6B NSF QDPR NDUFS8 NXN RMND1 AFAP1L2 PAFAH1B3 ECHDC1 MAP1A SEC11A RAP1B CDCP1 HDHD3 HACL2 WLS PDIA3 EPCAM TFB2M PFKP ACIN1 ATP5PD DSC2 NOP9 RIC8A CBX1 FHL2 UCHL1 ALG5 UROD KRT80 SLC27A4 RALA INA RPIA PICALM COG4 KRT2 GGPS1 PRPSAP1 GNB2 TMEM41A RPL9 CYFIP2 CKB NUDCD1 TAGLN SUGT1 GLS SNX4 CDH1 FAR2 EPB41L5 ME1 PPP4C CRYAB PPAT TBCA SRSF9 ZMPSTE24 CPSF7 GSTA4 SEC23B USP24 TAB1 TM9SF3 STOML2 DYNLT1 HUWE1 CHID1 SYNCRIP LSM2 MFN2 DYSF RER1 MRPS7 ZDHHC5 TES HEXIM1 IQGAP2 DOCK9 UPP1 ACOT7 RO60 RPS17 CSK PIN1 FAM114A2 ALAS1 GSTM3 GRHPR HLA-C COPE CKAP4 TXNDC9 CNN3 MTHFD1L DNPEP SCAMP1 TIPRL SEC22B ZC3HAV1 RAB3D ERMP1 SNX18 CDK9 TBCB ABHD10 VPS37A ECE1 TOMM34 GNE DNAJC5 TSFM NES RHPN2 LMCD1 LIN28B DDX3X UBXN7 TMED4 MTHFD2 RAB6B SMS ATP13A1 ACSL4 ARF4 PRKCI CALD1 HLA-A FBXL18 ITGB6 DDX42 EIF4G2 UBA3 H3-3A COA3 PAFAH1B2 RYBP PLCXD3 ATP6AP1 HSPA5 FEN1 LRRC40 SMPDL3B ADPRS SURF4 UCHL5 VPS37B NDUFC2 FXR1 GPR107 PPP4R1 SERPINB5 TARS1 ITGB4 SLC22A11 GLMN CUL4B ALDH7A1 RPS6KA4 GAA RUVBL2 SUCLG2 RBM25 LGALSL CD59 EMC7 ANXA7 POP1 EIF3A CUL5 RDX BCAT2 FDPS MOV10 ENDOU MYO1E MICALL1 ERVV-2 NIBAN1 PAWR TRIP10 LSS GTPBP4 RSU1 SUMO1 TENT5A TIMM44 ACTR1A PHLDA2 S100A16 CYP19A1 HMGCL ARHGEF1 ALDH9A1 PWP2 CRYZ EIF3C B4GALT1 MAP4K3 NAP1L1 ADSL NADSYN1 PUS1
